Paper: PMC4519398
Gene lists read by software from the paper's tables and supplementary files (Rummagene). Names were converted to human gene symbols, whatever the organism studied; row order is not kept.

Column: v1.xml-TABLE_1-Gene_Symbol
Genes (29): IL18RAP, HBB, FPR2, SERPINB10, FCGR2A, THBS1, GLT1D1, CFAP300, CXCR1, IL1B, IL1R2, TREM1, FPR1, IL33, CXCR2, RGS2, OSM, SPARCL1, PLEK, UGT2B7, RUBCNL, SLC11A1, HCAR3, AQP9, UGT2A1, CSF3R, GALNT13, NTS, BBOF1
